Paper: PMC10897438 (part 3 of 3)
Gene lists read by software from the paper's tables and supplementary files (Rummagene). Names were converted to human gene symbols, whatever the organism studied; row order is not kept.

Column: 41467_2024_45614_MOESM7_ESM.xlsx-Pathways-Unnamed_22
Genes (153): AGER, APOB, APP, ATF1, ATF2, BIRC2, BIRC3, BPI, BTK, BTRC, CASP8, CD14, CD180, CD36, CHUK, CNPY3, CREB1, CTSB, CTSK, CTSL, CTSS, CTSV, CUL1, DNM1, DNM2, DNM3, DUSP3, DUSP4, DUSP6, DUSP7, ECSIT, EEA1, ELK1, FADD, FBXW11, FGA, FGB, FGG, FOS, HMGB1, HSP90B1, IKBKB, IKBKE, IKBKG, IRAK1, IRAK2, IRAK3, IRAK4, IRF3, IRF7, ITGAM, ITGB2, JUN, LBP, LGMN, LY86, LY96, MAP2K1, MAP2K3, MAP2K4, MAP2K6, MAP2K7, MAP3K1, MAP3K7, MAP3K8, MAPK1, MAPK10, MAPK11, MAPK14, MAPK3, MAPK7, MAPK8, MAPK9, MAPKAPK2, MAPKAPK3, MEF2A, MEF2C, MYD88, NFKB1, NFKB2, NFKBIA, NFKBIB, NKIRAS1, NKIRAS2, NOD1, NOD2, PELI1, PELI2, PELI3, PIK3C3, PIK3R4, PLCG2, PPP2CA, PPP2CB, PPP2R1A, PPP2R1B, PPP2R5D, PTPN11, PTPN4, RBSN, RELA, RIPK1, RIPK2, RIPK3, RPS27A, RPS6KA1, RPS6KA2, RPS6KA3, RPS6KA5, S100A1, S100A12, S100A8, S100A9, S100B, SAA1, SARM1, SFTPA1, SFTPA2, SFTPD, SIGIRR, SKP1, SOCS1, TAB1, TAB2, TAB3, TANK, TBK1, TICAM1, TICAM2, TIRAP, TLR1, TLR10, TLR2, TLR3, TLR4, TLR5, TLR6, TLR7, TLR8, TLR9, TNIP2, TRAF3, TRAF6, UBA52, UBB, UBC, UBE2D1, UBE2D2, UBE2D3, UBE2N, UBE2V1, UNC93B1, VRK3

Column: 41467_2024_45614_MOESM7_ESM.xlsx-Pathways-Unnamed_23
Genes (306): ABCC2, ACOD1, ACTN4, ADAM10, ADAM17, ADAM9, ADAMTS12, ADAMTS13, ADAMTS7, ADIPOQ, AFF3, AIM2, AKAP12, AKT1, ANKRD1, APOA1, APOB, ARHGEF2, ASAH1, ASS1, BAG4, BIRC2, BIRC3, BRCA1, CACTIN, CALCA, CARD14, CARD16, CARD8, CASP1, CASP3, CASP4, CASP8, CCDC3, CCL1, CCL11, CCL13, CCL14, CCL15, CCL16, CCL17, CCL18, CCL19, CCL2, CCL20, CCL21, CCL22, CCL23, CCL24, CCL25, CCL26, CCL3, CCL3L1, CCL3L3, CCL4, CCL5, CCL7, CCL8, CD14, CD27, CD40, CD40LG, CD58, CD70, CDIP1, CEBPA, CHI3L1, CHUK, CIB1, CLDN1, CLDN18, CLIP3, COL1A1, COMMD7, CPNE1, CRHBP, CRIPTO, CX3CL1, CXCL16, CXCL8, CYBA, CYLD, DAB2IP, DCSTAMP, DHX9, EDA, EDA2R, EDAR, EDARADD, EDN1, ENDOG, ERBIN, F2RL1, FABP4, FAS, FOXO3, GAS6, GATA3, GBA1, GBP1, GBP2, GBP3, GCH1, GGT1, GGT5, GGT7, GPD1, GPER1, GPS2, GSDME, GSS, GSTP1, H2BC11, HAMP, HAS2, HDAC4, HIPK1, HMHB1, HSPA1A, HSPA1B, HYAL1, HYAL2, HYAL3, ICAM1, IGBP1, IKBKB, IKBKG, ILK, INPP5K, JAK2, KARS1, KAT2A, KCNJ11, KLF2, KRT18, KRT8, LCN2, LIMS1, LOC102724197, LTA, LTB, LTBR, MADD, MAP2K7, MAP3K14, MAP3K5, MAP4K3, MAPK1, MAPK14, MAPK3, MYOD1, MYOG, NFE2L2, NFKB1, NFKBIA, NKX3-1, NLRP2B, NPNT, NR1D1, NR1H4, NUB1, OCLN, OCSTAMP, OTULIN, PCK1, PELI3, PIAS3, PIAS4, PID1, PLVAP, POSTN, PPARGC1A, PRKN, PRPF8, PSMA1, PSMA2, PSMA3, PSMA4, PSMA5, PSMA6, PSMA7, PSMA8, PSMB1, PSMB10, PSMB11, PSMB2, PSMB3, PSMB4, PSMB5, PSMB6, PSMB7, PSMB8, PSMB9, PSMC1, PSMC2, PSMC3, PSMC4, PSMC5, PSMC6, PSMD1, PSMD10, PSMD11, PSMD12, PSMD13, PSMD14, PSMD2, PSMD3, PSMD4, PSMD5, PSMD6, PSMD7, PSMD8, PSMD9, PSME1, PSME2, PSME3, PSME4, PSMF1, PTGS2, PTK2B, PTPN2, PYCARD, PYDC1, PYDC2, RACK1, RBCK1, RELA, RFFL, RIPK1, RNF31, RORA, RPS3, SELE, SFRP1, SGMS1, SHARPIN, SIRT1, SLC2A4, SMPD3, SMPD4, SPATA2, SPHK1, SPPL2A, SPPL2B, ST18, STAT1, SYK, TANK, TAX1BP1, TCL1A, THBS1, TMSB4X, TNF, TNFAIP3, TNFRSF11A, TNFRSF11B, TNFRSF12A, TNFRSF13B, TNFRSF13C, TNFRSF14, TNFRSF17, TNFRSF18, TNFRSF19, TNFRSF1A, TNFRSF1B, TNFRSF21, TNFRSF25, TNFRSF4, TNFRSF6B, TNFRSF8, TNFRSF9, TNFSF11, TNFSF12, TNFSF13, TNFSF13B, TNFSF14, TNFSF15, TNFSF18, TNFSF4, TNFSF8, TNFSF9, TP53, TRADD, TRAF1, TRAF2, TRAF3, TRAF4, TRAF5, TRAF6, TRAIP, TRIM32, TRPV1, TXNDC17, UBD, UBE2K, WDR35, XCL1, XCL2, YBX3, YTHDC2, ZC3H12A, ZFAND6, ZFP36, ZFP36L1, ZFP36L2, ZNF675

Column: 41467_2024_45614_MOESM7_ESM.xlsx-Pathways-Unnamed_24
Genes (459): AGER, AIP, AKT1, ALOX15, ALOX5, ANXA1, ANXA2, APP, ARF1, ATF1, ATF2, BATF, BCL2, BCL2L1, BCL6, BIRC5, BLNK, BOLA2, BOLA2B, BRWD1, BTRC, CA1, CANX, CAPZA1, CASP1, CASP3, CBL, CCL11, CCL19, CCL2, CCL20, CCL22, CCL3, CCL3L1, CCL3L3, CCL4, CCL5, CCND1, CCR1, CCR2, CCR5, CD36, CD4, CD80, CD86, CDC42, CDKN1A, CEBPD, CFL1, CHUK, CISH, CLCF1, CNN2, CNTF, CNTFR, COL1A2, CREB1, CRK, CRKL, CRLF1, CRLF2, CSF1, CSF1R, CSF2, CSF2RA, CSF2RB, CSF3, CSF3R, CTF1, CTSG, CUL1, CXCL1, CXCL10, CXCL2, CXCL8, DUSP3, DUSP4, DUSP6, DUSP7, EBI3, ELK1, F13A1, FASLG, FBXW11, FCER2, FGF2, FN1, FOS, FOXO1, FOXO3, FPR1, FSCN1, FYN, GAB2, GATA3, GRB2, GSTA2, GSTO1, H3C1, H3C10, H3C11, H3C12, H3C13, H3C14, H3C15, H3C2, H3C3, H3C4, H3C6, H3C7, H3C8, HAVCR2, HCK, HGF, HIF1A, HMGB1, HMOX1, HNRNPA2B1, HNRNPDL, HNRNPF, HSP90AA1, HSP90B1, HSPA8, HSPA9, ICAM1, IFNG, IFNL1, IFNL2, IFNL3, IFNLR1, IKBKB, IKBKG, IL10, IL10RA, IL10RB, IL11, IL11RA, IL12A, IL12B, IL12RB1, IL12RB2, IL13, IL13RA1, IL13RA2, IL15, IL15RA, IL16, IL17A, IL17C, IL17F, IL17RA, IL17RB, IL17RC, IL17RE, IL18, IL18BP, IL18R1, IL18RAP, IL19, IL1A, IL1B, IL1R1, IL1R2, IL1RAP, IL1RAPL1, IL1RN, IL2, IL20, IL20RA, IL20RB, IL21, IL21R, IL22, IL22RA1, IL22RA2, IL23A, IL23R, IL24, IL25, IL26, IL27, IL27RA, IL2RA, IL2RB, IL2RG, IL3, IL31, IL31RA, IL32, IL33, IL33R, IL34, IL36A, IL36B, IL36G, IL36R, IL36RN, IL37, IL38, IL3RA, IL4, IL4R, IL5, IL5RA, IL6, IL6R, IL6ST, IL7, IL7R, IL9, IL9R, INPP5D, INPPL1, IRAK1, IRAK2, IRAK3, IRAK4, IRF4, IRS1, IRS2, ITGAM, ITGAX, ITGB1, ITGB2, JAK1, JAK2, JAK3, JUN, JUNB, LAMA5, LBP, LCK, LCN2, LCP1, LGALS9, LIF, LIFR, LMNB1, LYN, MAOA, MAP2K1, MAP2K3, MAP2K4, MAP2K6, MAP2K7, MAP3K3, MAP3K7, MAP3K8, MAPK1, MAPK10, MAPK11, MAPK14, MAPK3, MAPK7, MAPK8, MAPK9, MAPKAPK2, MAPKAPK3, MCL1, MEF2A, MEF2C, MIF, MMP1, MMP2, MMP3, MMP9, MSN, MTAP, MUC1, MYC, MYD88, NANOG, NDN, NFKB1, NFKB2, NFKBIA, NFKBIB, NKIRAS1, NKIRAS2, NOD1, NOD2, NOS2, OPRD1, OPRM1, OSM, OSMR, P4HB, PAK2, PDCD4, PELI1, PELI2, PELI3, PIK3CA, PIK3CB, PIK3CD, PIK3R1, PIK3R2, PIK3R3, PIM1, PITPNA, POMC, POU2F1, PPIA, PPP2CA, PPP2CB, PPP2R1A, PPP2R1B, PPP2R5D, PRKACA, PRTN3, PSMA1, PSMA2, PSMA3, PSMA4, PSMA5, PSMA6, PSMA7, PSMA8, PSMB1, PSMB10, PSMB11, PSMB2, PSMB3, PSMB4, PSMB5, PSMB6, PSMB7, PSMB8, PSMB9, PSMC1, PSMC2, PSMC3, PSMC4, PSMC5, PSMC6, PSMD1, PSMD10, PSMD11, PSMD12, PSMD13, PSMD14, PSMD2, PSMD3, PSMD4, PSMD5, PSMD6, PSMD7, PSMD8, PSMD9, PSME1, PSME2, PSME3, PSME4, PSMF1, PTAFR, PTGS2, PTK2B, PTPN11, PTPN12, PTPN13, PTPN14, PTPN18, PTPN2, PTPN20, PTPN23, PTPN4, PTPN5, PTPN6, PTPN7, PTPN9, PTPRZ1, RAG1, RAG2, RALA, RAP1B, RAPGEF1, RBX1, RELA, RHOU, RIPK2, RORA, RORC, RPLP0, RPS27A, RPS6KA1, RPS6KA2, RPS6KA3, RPS6KA5, S100A12, S100B, S1PR1, SAA1, SDC1, SEM1, SERPINB2, SHC1, SIGIRR, SKP1, SMAD3, SMARCA4, SNAP25, SNRPA1, SOCS1, SOCS2, SOCS3, SOCS5, SOD1, SOD2, SOS1, SOS2, SOX2, SQSTM1, STAT1, STAT2, STAT3, STAT4, STAT5A, STAT5B, STAT6, STX1A, STX3, STX4, STXBP2, SYK, TAB1, TAB2, TAB3, TALDO1, TBK1, TCP1, TEC, TGFB1, TIMP1, TNF, TNFRSF1A, TNFRSF1B, TNIP2, TOLLIP, TP53, TRAF6, TSLP, TWIST1, TXLNA, TYK2, UBA52, UBB, UBC, UBE2N, UBE2V1, VAMP2, VAMP7, VAV1, VCAM1, VEGFA, VIM, VRK3, YES1, YWHAZ, ZEB1

Column: 41467_2024_45614_MOESM7_ESM.xlsx-Pathways-Unnamed_25
Genes (251): AAMDC, ABHD8, ACAN, ACTN1, ACTN3, ADGRB2, AGPAT1, ALG6, ANKFN1, AP1S2, ARHGAP44, ARHGAP5, ARHGAP8, ARPC2, ASCL3, ASH1L, ATOH1, ATP1B1, AZIN1, BCKDK, BCL3, BCL6B, BDNF, BFSP1, BIRC3, BMF, BMP2K, BNC2, C1QL1, CALCOCO1, CBX2, CCDC107, CCL5, CCN2, CD40, CD70, CD83, CDC14A, CDK6, CFAP69, CHD4, CHD6, CLCN1, COL11A2, COL16A1, CPD, CREB1, CTAGE4, CXCL10, CXCL11, CXCL16, CXCL2, CXCL5, CXCL6, CXCL9, CXCR5, CYB5A, CYLD, DAP3, DCLK1, DDR1, EBI3, EDN2, EGF, EHF, EIF5A, ENO3, ERN1, ETV6, FAM117A, FBXL12, FGF1, FGF17, FLRT1, FOXJ2, FOXS1, FTHL17, FUT7, G3BP1, GABRB1, GADD45B, GATA4, GDPD5, GEN1, GGNBP2, GNAO1, GNB1, GNG4, GPBP1, GPHN, GREM1, GRIN2D, GRK5, HCFC1, HCST, HIVEP1, HOXA11, HOXB9, HSD11B2, HSD3B7, HSP90B1, ICAM1, IER5, IFNB1, IGDCC3, IL13, IL1A, IL1RAPL1, IL1RN, IL23A, IL27, IL27RA, IL2RA, IL4I1, INO80D, IRF1, ITGB4, JAK3, JARID2, KANSL1L, KCNH3, KCNN3, KCNS3, KCNT2, KLK9, KRTAP13-1, KY, LAMA1, LIG1, LIX1L, LRCH1, LTA, LTB, MADCAM1, MAG, MAML2, MAP3K8, MAP4K2, MED1, MIDEAS, MMP9, MOB3C, MSC, MSN, MSX1, NFAT5, NFKB2, NFKBIB, NFKBID, NIBAN1, NIPBL, NLK, NOD2, NOL4, NR2F2, NTN1, NUFIP2, OPCML, ORAI1, P2RY10, PAN2, PARP8, PCBP4, PCSK2, PFN1, PLAU, PNKD, PRDM12, PRX, PTMS, RALGDS, RAP2C, RBM14, RBMS1, RELB, RIMS2, RIN2, RND1, RPS6KA4, RRAS, RSF1, S1PR2, SALL1, SAMSN1, SDC4, SEC14L2, SESN2, SH2B3, SHOX2, SIN3A, SLAMF8, SLC11A2, SLC12A2, SLC44A1, SLC6A12, SMC6, SMOC1, SMPD3, SOBP, SOX10, SOX5, SP6, SPTB, STAT6, STC2, STON2, SUN2, TAL1, TASL, TCEA2, TIFA, TJAP1, TLX1, TNF, TNFRSF1B, TNFRSF9, TNFSF15, TNFSF18, TNIP1, TP53, TP63, TRAF4, TRIB2, TRIM47, TSLP, TSPEAR, TUBGCP4, UACA, UBD, UBE2D3, UBE2H, UBE2I, UBE4B, VCAM1, VEZF1, VSX2, WNT10A, WNT10B, WRAP53, XKR8, YY1AP1, ZBTB11, ZBTB5, ZBTB9, ZFP36L2, ZMYND15, ZNF232, ZNF384, ZNF821, ZSCAN29, ZSWIM9

Column: 41467_2024_45614_MOESM7_ESM.xlsx-Pathways-Unnamed_26
Genes (200): ACOD1, ACTG1, ACTR2, ACTR3, ADAMTS13, AIF1, AQP4, ARG1, ASS1, B2M, BST2, CALCOCO2, CAMK2A, CAMK2B, CAMK2D, CAMK2G, CASP1, CCL1, CCL11, CCL13, CCL14, CCL15, CCL16, CCL17, CCL18, CCL19, CCL2, CCL20, CCL21, CCL22, CCL23, CCL24, CCL25, CCL26, CCL3, CCL3L1, CCL3L3, CCL4, CCL5, CCL7, CCL8, CD40, CD44, CD47, CD58, CDC37, CDC42, CDC42EP2, CDC42EP4, CIITA, CITED1, CLDN1, CRIPTO, CX3CL1, CXCL16, CYP27B1, DAPK1, DAPK3, EDN1, EPRS1, EVL, FASLG, FCGR1A, FLNB, GAPDH, GBP1, GBP2, GBP3, GBP4, GBP5, GBP6, GBP7, GCH1, GSN, HCK, HFE, HLA-A, HLA-B, HLA-C, HLA-DPA1, HLA-DPB1, HLA-DQA1, HLA-DQA2, HLA-DQB1, HLA-DQB2, HLA-DRA, HLA-DRB1, HLA-DRB3, HLA-DRB4, HLA-DRB5, HLA-E, HLA-F, HLA-G, HPX, HSP90AB1, ICAM1, IFI30, IFITM1, IFITM2, IFITM3, IFNG, IFNGR1, IFNGR2, IL12B, IL12RB1, IL23R, IRF1, IRF2, IRF3, IRF4, IRF5, IRF6, IRF7, IRF8, IRF9, IRGM, JAK1, JAK2, KIF16B, KIF5B, KYNU, LGALS9, MED1, MEFV, MID1, MRC1, MT2A, MYO1C, NCAM1, NLRC5, NMI, NOS2, NR1H2, NR1H3, NUB1, OAS1, OAS2, OAS3, OASL, OTOP1, PARP14, PARP9, PDE12, PIAS1, PML, PPARG, PRKCD, PTAFR, PTPN2, RAB12, RAB20, RAB43, RAB7B, RPL13A, SEC61A1, SHFL, SIRPA, SLC11A1, SLC26A6, SLC30A8, SNCA, SOCS1, SOCS3, SP100, STAR, STAT1, STX4, STX8, STXBP1, STXBP2, STXBP3, STXBP4, SUMO1, SYNCRIP, TLR2, TLR3, TLR4, TP53, TRIM21, TRIM22, TRIM25, TRIM26, TRIM31, TRIM34, TRIM38, TRIM5, TRIM62, TRIM68, TRIM8, TXK, UBD, VAMP3, VCAM1, VIM, VPS26B, WAS, WNT5A, XCL1, XCL2, ZYX

Column: 41467_2024_45614_MOESM7_ESM.xlsx-Pathways-Unnamed_27
Genes (98): ABCE1, ADAR, BST2, CACTIN, CDC37, CNOT7, DCST1, EGR1, FADD, GBP2, HFE, HLA-A, HLA-B, HLA-C, HLA-E, HLA-F, HLA-G, HSP90AB1, IFI27, IFI35, IFI6, IFIT1, IFIT2, IFIT3, IFITM1, IFITM2, IFITM3, IFNA1, IFNA10, IFNA13, IFNA14, IFNA16, IFNA17, IFNA2, IFNA21, IFNA4, IFNA5, IFNA6, IFNA7, IFNA8, IFNAR1, IFNAR2, IFNB1, IKBKE, IP6K2, IRAK1, IRF1, IRF2, IRF3, IRF4, IRF5, IRF6, IRF7, IRF8, IRF9, ISG15, ISG20, JAK1, LSM14A, MAVS, METTL3, MMP12, MUL1, MX1, MX2, MYD88, NLRC5, OAS1, OAS2, OAS3, OASL, PSMB8, PTPN1, PTPN11, PTPN2, PTPN6, RNASEL, RSAD2, SAMHD1, SETD2, SHFL, SHMT2, SP100, STAT1, STAT2, TBK1, TREX1, TRIM56, TRIM6, TTLL12, TYK2, UBE2K, USP18, WNT5A, XAF1, YTHDF2, YTHDF3, ZBP1

Column: 41467_2024_45614_MOESM7_ESM.xlsx-Pathways-Unnamed_28
Genes (180): ABI1, ABL1, ACTB, ACTG1, ACTR2, ACTR3, APPL1, APPL2, ARPC1A, ARPC1B, ARPC2, ARPC3, ARPC4, ARPC5, BAIAP2, BCL10, BRK1, BTK, BTRC, CALM1, CARD11, CD200R1, CD247, CD3G, CD47, CDC42, CHUK, CLEC4D, CLEC4E, CRK, CUL1, CYFIP1, CYFIP2, DOCK1, ELMO1, ELMO2, FBXW11, FCER1A, FCER1G, FCGR1A, FCGR2A, FCGR2B, FCGR3A, FER, FGR, FOS, FYN, GAB2, GRAP2, GRB2, HCK, HSP90AA1, HSP90AB1, IGL, IKBKB, IKBKG, ITK, JUN, KIT, LAT, LAT2, LCP2, LILRA4, LIMK1, LOC102723407, LYN, MALT1, MAP2K4, MAP2K7, MAP3K1, MAP3K7, MAPK1, MAPK10, MAPK3, MAPK8, MAPK9, MS4A2, MYH2, MYO10, MYO1C, MYO1G, NCK1, NCKAP1, NCKAP1L, NCKIPSD, NFATC1, NFATC2, NFATC3, NFKB1, NR4A3, PAK1, PAK2, PDPK1, PIGR, PIK3CA, PIK3CB, PIK3R1, PIK3R2, PLA2G6, PLCG1, PLCG2, PLD2, PLPP4, PPP3CA, PPP3CB, PPP3R1, PRKCD, PRKCE, PRKCQ, PSMA1, PSMA2, PSMA3, PSMA4, PSMA5, PSMA6, PSMA7, PSMA8, PSMB1, PSMB10, PSMB11, PSMB2, PSMB3, PSMB4, PSMB5, PSMB6, PSMB7, PSMB8, PSMB9, PSMC1, PSMC2, PSMC3, PSMC4, PSMC5, PSMC6, PSMD1, PSMD10, PSMD11, PSMD12, PSMD13, PSMD14, PSMD2, PSMD3, PSMD4, PSMD5, PSMD6, PSMD7, PSMD8, PSMD9, PSME1, PSME2, PSME3, PSME4, PSMF1, PTK2, PTPRC, PTPRJ, RAC1, RAP1A, RAPGEF1, RELA, SHC1, SKP1, SOS1, SRC, SYK, TAB1, TAB2, TAB3, TEC, TRAF6, VAV1, VAV2, VAV3, WAS, WASF2, WASL, WIPF1, WIPF2, WIPF3, YES1

Column: 41467_2024_45614_MOESM7_ESM.xlsx-Pathways-Unnamed_29
Genes (265): AAK1, ABCA2, ACHE, ACKR3, ADM, ADRB2, AHI1, ALB, AMBP, AMN, ANGPT1, ANKRD13A, ANKRD13B, ANKRD13D, ANXA2, AP1G1, AP1G2, AP1S1, AP2A1, AP2A2, AP2B1, AP2M1, AP2S1, AP4E1, APELA, APLN, APOA1, APOA5, APOB, APOC1, APOC2, APOC3, APOE, APOL1, ARC, ARF1, ARF6, ARHGAP27, ARR3, ARRB1, ARRB2, ASGR1, ATAD1, ATXN2, B2M, BICD1, BMP2K, BTBD8, C3, CACNG2, CACNG3, CACNG4, CACNG5, CACNG7, CACNG8, CALCRL, CALR, CALY, CANX, CAP1, CAV1, CAV2, CAV3, CBL, CCL19, CCL21, CD14, CD163, CD207, CD2AP, CD36, CD63, CD81, CD9, CEACAM1, CLEC9A, CLN3, CLTA, CLTB, CLTC, CLTCL1, CLU, CNTN2, COLEC11, COLEC12, CTSL, CTTN, CUBN, CXCL16, CXCL8, CXCR1, CXCR2, DAB2, DBNL, DGKD, DKK1, DLG4, DLL1, DNAJC13, DNAJC6, DNM1, DNM2, DNM3, DRD2, DRD3, DRD4, EFNB2, EGF, EPS15, EZR, FCER1G, FCGR1A, FCGR2B, FCHO1, FCHO2, FCHSD2, FLOT1, FMR1, FNBP1L, FOLR1, FOLR2, FPR2, GAK, GPR107, GRB2, GREM1, GRIA1, GRK2, GRK3, GRK4, GSG1L, GTF2H2, H1-1, HBA1, HBA2, HBB, HFE, HIP1, HIP1R, HNRNPK, HP, HPCA, HPR, HPX, HSP90AA1, HSP90B1, HSPG2, HSPH1, HTR1B, HTR2B, HYOU1, IGF2R, IGL, IL4, INPP5F, INSR, ITGA4, ITGAM, ITGB1, ITGB2, ITGB3, ITSN1, ITSN2, JCHAIN, LDLR, LDLRAD3, LDLRAP1, LILRB1, LMBR1L, LOC102723407, LRP1, LRP1B, LRP2, LRP3, LRP6, LRPAP1, LRRTM1, LRRTM2, M6PR, MAGI2, MARCO, MASP1, MICALL1, MKLN1, MRC1, MSR1, MTMR2, MX1, MX2, NECAB2, NEDD4, NLGN3, NTF3, NUMB, OPHN1, PCSK9, PDLIM7, PI4KB, PICALM, PICK1, PIK3CB, PIKFYVE, PIP5K1C, PLA2R1, PLCG2, PPT1, RAB21, RAB31, RAB5A, RABEPK, RAC1, RAMP1, RAMP2, RAMP3, REPS1, RSPO1, SAA1, SAG, SCARB1, SCARB2, SCARF1, SCGB3A2, SCRIB, SCYL2, SDCBP, SELE, SERPINE1, SFRP4, SFTPD, SGIP1, SH3GL2, SH3GL3, SIGLEC1, SLC9B2, SMAP1, SNAP25, SNAP91, SNCA, SNX1, SNX17, SNX9, SORL1, SPARC, STAB1, STAB2, SYK, SYT11, TBC1D5, TF, TFR2, TFRC, TGFBR2, TMEM108, TNK2, TPCN2, UBQLN2, UNC119, USP46, VEGFA, VLDLR, VTN, WASF1, WASL, WDR54, WNT3A

Column: 41467_2024_45614_MOESM7_ESM.xlsx-Pathways-Unnamed_30
Genes (245): AKT1, AKT2, AKT3, ARAF, ARRB1, ARRB2, ATF2, ATF4, BDNF, BRAF, CACNA1A, CACNA1B, CACNA1C, CACNA1D, CACNA1E, CACNA1F, CACNA1G, CACNA1H, CACNA1I, CACNA1S, CACNA2D1, CACNA2D2, CACNA2D3, CACNA2D4, CACNB1, CACNB2, CACNB3, CACNB4, CACNG1, CACNG2, CACNG3, CACNG4, CACNG5, CACNG6, CACNG7, CACNG8, CASP3, CD14, CDC25B, CDC42, CHUK, CRK, CRKL, DAXX, DDIT3, DUSP1, DUSP10, DUSP16, DUSP2, DUSP3, DUSP4, DUSP6, DUSP7, DUSP8, DUSP9, ECSIT, EGF, EGFR, ELK1, ELK4, FAS, FASLG, FGF1, FGF10, FGF11, FGF12, FGF13, FGF14, FGF16, FGF17, FGF18, FGF19, FGF2, FGF20, FGF21, FGF22, FGF23, FGF3, FGF4, FGF5, FGF6, FGF7, FGF8, FGF9, FGFR1, FGFR2, FGFR3, FGFR4, FLNA, FLNB, FLNC, FOS, GADD45A, GNA12, GNG12, GRB2, HRAS, HSPA1A, HSPA1B, HSPA1L, HSPA2, HSPA6, HSPA8, HSPB1, IKBKB, IKBKG, IL1A, IL1B, IL1R1, IL1R2, JUN, JUND, KRAS, LAMTOR3, LRRK2, MAP2K1, MAP2K2, MAP2K3, MAP2K4, MAP2K5, MAP2K6, MAP2K7, MAP3K1, MAP3K11, MAP3K12, MAP3K13, MAP3K14, MAP3K2, MAP3K20, MAP3K4, MAP3K5, MAP3K6, MAP3K7, MAP3K8, MAP4K1, MAP4K2, MAP4K3, MAP4K4, MAPK1, MAPK10, MAPK11, MAPK12, MAPK13, MAPK14, MAPK3, MAPK7, MAPK8, MAPK8IP1, MAPK8IP2, MAPK8IP3, MAPK9, MAPKAPK2, MAPKAPK3, MAPKAPK5, MAPT, MAX, MEF2C, MKNK1, MKNK2, MRAS, MYC, NF1, NFATC1, NFATC3, NFKB1, NFKB2, NGF, NLK, NR4A1, NRAS, NTF3, NTF4, NTRK1, NTRK2, PAK1, PAK2, PDGFA, PDGFB, PDGFRB, PLA2G4A, PLA2G4B, PLA2G4C, PLA2G4D, PLA2G4E, PLA2G4F, PPM1A, PPM1B, PPP3CA, PPP3CB, PPP3CC, PPP3R1, PPP3R2, PPP5C, PRKACA, PRKACB, PRKACG, PRKCA, PRKCD, PRKCG, PTPN5, PTPN7, PTPRR, RAC1, RAC2, RAC3, RAF1, RAP1A, RAP1B, RAPGEF2, RASA1, RASA2, RASGRF1, RASGRF2, RASGRP1, RASGRP2, RASGRP3, RASGRP4, RELA, RELB, RPS6KA3, RPS6KA4, RPS6KA5, RRAS, RRAS2, SOS1, SOS2, SRF, STK3, STK4, STMN1, TAB1, TAB2, TAOK1, TAOK2, TAOK3, TGFB1, TGFB2, TGFB3, TGFBR1, TGFBR2, TNF, TNFRSF1A, TP53, TRAF2, TRAF6

Column: 41467_2024_45614_MOESM7_ESM.xlsx-Pathways-Unnamed_31
Genes (38): AKAP12, ARG2, C1QTNF4, CX3CL1, DEFB114, DHX9, FRMD8, FZD5, GHRL, GHSR, HAVCR2, HMGB1, HSPD1, IFIH1, IFNG, IFNGR1, IL1A, IL27RA, IL33, IL37, IL6, LGALS9, LILRA2, LILRA5, LPL, LRRK2, MAVS, MMP8, NR1H4, ORM1, ORM2, RIGI, SPHK2, STAT3, SYT11, TMEM106A, WNT5A, ZC3H12A

Column: 41467_2024_45614_MOESM7_ESM.xlsx-Pathways-Unnamed_32
Genes (98): B2M, BTK, CALR, CD14, CD207, CD36, CHUK, CTSL, CTSS, CTSV, CYBA, CYBB, FCGR1A, HLA-A, HLA-B, HLA-C, HLA-E, HLA-F, HLA-G, IKBKB, IKBKG, ITGAV, ITGB5, LNPEP, LY96, MRC1, MRC2, MYD88, NCF1, NCF2, NCF4, PDIA3, PSMA1, PSMA2, PSMA3, PSMA4, PSMA5, PSMA6, PSMA7, PSMA8, PSMB1, PSMB10, PSMB11, PSMB2, PSMB3, PSMB4, PSMB5, PSMB6, PSMB7, PSMB8, PSMB9, PSMC1, PSMC2, PSMC3, PSMC4, PSMC5, PSMC6, PSMD1, PSMD10, PSMD11, PSMD12, PSMD13, PSMD14, PSMD2, PSMD3, PSMD4, PSMD5, PSMD6, PSMD7, PSMD8, PSMD9, PSME1, PSME2, PSME3, PSME4, PSMF1, RPS27A, SEC22B, SEC61A1, SEC61A2, SEC61B, SEC61G, SEM1, SNAP23, STX4, TAP1, TAP2, TAPBP, TIRAP, TLR1, TLR2, TLR4, TLR6, UBA52, UBB, UBC, VAMP3, VAMP8

Column: 41467_2024_45614_MOESM7_ESM.xlsx-Pathways-Unnamed_33
Genes (69): AKT1, AKT2, AKT3, BTLA, CD247, CD274, CD28, CD3D, CD3E, CD3G, CD4, CD80, CD86, CDC42, CSK, CTLA4, FYN, GRAP2, GRB2, HLA-DPA1, HLA-DPB1, HLA-DQA1, HLA-DQA2, HLA-DQB1, HLA-DQB2, HLA-DRA, HLA-DRB1, HLA-DRB3, HLA-DRB4, HLA-DRB5, ICOS, ICOSLG, LCK, LYN, MAP3K14, MAP3K8, MAPKAP1, MLST8, MTOR, PAK1, PAK2, PAK3, PDCD1, PDCD1LG2, PDPK1, PIK3CA, PIK3R1, PIK3R2, PIK3R3, PPP2CA, PPP2CB, PPP2R1A, PPP2R1B, PPP2R5A, PPP2R5B, PPP2R5C, PPP2R5D, PPP2R5E, PRR5, PTPN11, PTPN6, RAC1, RICTOR, SRC, THEM4, TNFRSF14, TRIB3, VAV1, YES1

Column: 41467_2024_45614_MOESM7_ESM.xlsx-Pathways-Unnamed_34
Genes (217): ADAM8, ADGRE2, AGER, AIF1, AKIRIN1, ANO6, ANXA1, ARHGEF5, AZU1, BST1, C1QBP, C3AR1, C5, C5AR1, C5AR2, CALCA, CAMK1D, CCL1, CCL11, CCL13, CCL14, CCL15, CCL16, CCL17, CCL18, CCL19, CCL2, CCL20, CCL21, CCL22, CCL23, CCL24, CCL25, CCL26, CCL3, CCL3L1, CCL3L3, CCL4, CCL5, CCL7, CCL8, CCN3, CCR1, CCR2, CCR7, CD177, CD200, CD200R1, CD300A, CD300H, CD47, CD74, CD81, CD9, CD99, CD99L2, CHGA, CKLF, CMKLR1, CREB3, CSF1, CSF1R, CSF3R, CX3CL1, CX3CR1, CXADR, CXCL1, CXCL10, CXCL11, CXCL12, CXCL13, CXCL17, CXCL2, CXCL3, CXCL5, CXCL6, CXCL8, CXCL9, CXCR1, CXCR2, CYP19A1, DAPK2, DDT, DEFB104A, DEFB104B, DEFB124, DNM1L, DPEP1, DPP4, DUSP1, DYSF, EDN1, EDN2, EDN3, EDNRB, EMILIN1, EPX, FCER1G, FLT1, FPR2, FUT7, GBF1, GP2, GREM1, HMGB1, HRH1, IL17A, IL17RA, IL17RC, IL1B, IL1R1, IL23A, IL34, IL4, IL6, IL6R, IRAK4, ITGA1, ITGA9, ITGB2, JAGN1, JAM3, JAML, KARS1, KIT, LBP, LGALS3, LGMN, LYN, MAPK1, MAPK14, MAPK3, MCOLN2, MCU, MDK, MIF, MMP14, MMP28, MOSPD2, MPP1, MSMP, MST1, MSTN, MTUS1, NBL1, NCKAP1L, NUP85, P2RX4, P2RY12, PDE4B, PDE4D, PDGFB, PDGFD, PECAM1, PF4, PF4V1, PGF, PIK3CD, PIK3CG, PIP5K1C, PLA2G1B, PLA2G7, PLCB1, PPBP, PPIB, PREX1, PRTN3, PTGER4, PTK2, PTK2B, PTPRO, RAC1, RAC2, RARRES2, RHOG, RHOH, RIPOR2, ROR2, RPS19, S100A12, S100A14, S100A7, S100A8, S100A9, SAA1, SCG2, SERPINE1, SFTPD, SIRPA, SLAMF8, SLIT2, SRP54, STAP1, STAT5B, SWAP70, SYK, TAFA4, TGFB2, THBS1, THBS4, TIRAP, TNFRSF11A, TNFSF11, TREM2, TRPV4, UMOD, UMODL1, VAV1, VAV3, VEGFA, VEGFB, VEGFC, VEGFD, WDR1, XCL1, XCL2, XG
